Paper: PMC8201078
Source: Rummagene, which extracts columns of genes from supplementary tables. Genes are given as human symbols even where the study used another organism, and not in the table's order.

Column: Table_1.XLSX-Sheet1-supplementary_Table_S1_EMT-related_genes
Caption: A total of 200 EMT-related genes were obtained from the MSigDB database (M340) (**Supplementary Table 1**)  Click here for additional data file
Genes (200): OXTR, MXRA5, NT5E, CDH6, LAMA1, CAP2, LUM, ELN, PDLIM4, GADD45B, THBS2, SGCB, GPX7, PTX3, BMP1, COL5A1, CXCL12, COL16A1, VIM, VEGFA, VEGFC, SNAI2, ADAM12, MMP2, LAMC1, CDH11, TNC, ECM2, PDGFRB, SAT1, MYLK, ITGB5, CD59, FERMT2, NOTCH2, CXCL6, FZD8, SGCD, TGM2, FBN1, SDC1, CTHRC1, THY1, SLC6A8, ITGB3, SERPINE1, ITGB1, PCOLCE2, FBLN2, PFN2, TFPI2, COLGALT1, PTHLH, PLOD1, LOX, JUN, NNMT, ITGA5, LOXL1, IGFBP2, FSTL3, ITGAV, FAP, TGFBI, CDH2, PLOD2, ID2, COL6A3, PRRX1, COL4A2, MCM7, CXCL8, EMP3, TAGLN, SPARC, COL11A1, ECM1, ITGA2, QSOX1, MMP3, SLIT3, MAGEE1, SPOCK1, LRRC15, TIMP1, EDIL3, FAS, EFEMP2, GADD45A, MFAP5, DPYSL3, MYL9, HTRA1, PPIB, TNFRSF11B, FOXC2, CAPG, COL6A2, SGCG, SERPINE2, GEM, CALD1, MEST, THBS1, FLNA, SDC4, COMP, COL5A3, DKK1, BGN, PLOD3, ENO2, SPP1, BDNF, NTM, CADM1, MMP1, GJA1, IL32, TNFAIP3, ANPEP, PVR, COL7A1, WNT5A, GLIPR1, LAMA2, MATN2, FUCA1, CCN2, ABI3BP, SERPINH1, PRSS2, PCOLCE, TGFB1, LAMA3, COL1A1, SCG2, VCAN, POSTN, SFRP1, FN1, DAB2, PLAUR, FGF2, COL1A2, CD44, PMEPA1, GPC1, TPM1, GREM1, SFRP4, COL4A1, MSX1, IL6, FBN2, TNFRSF12A, IGFBP4, LGALS1, CRLF1, COL12A1, WIPF1, COL5A2, GAS1, RHOB, FSTL1, INHBA, FMOD, RGS4, LOXL2, BASP1, COL3A1, MMP14, TIMP3, FBLN1, SNTB1, MGP, AREG, LAMC2, MATN3, DCN, COL8A2, NID2, CCN1, VCAM1, ACTA2, FBLN5, TPM2, LRP1, TPM4, DST, CALU, PMP22, P3H1, APLP1, IGFBP3, CXCL1, TGFBR3, SLIT2, COPA, IL15
